Gene lists read by software from the paper's tables and supplementary files (Rummagene). Names were converted to human gene symbols, whatever the organism studied; row order is not kept.

Genes (8): TET2, MDM4, DNHD1, KPRP, OR51Q1, TCF4, PTPRD, MUC6
Column: oncotarget-08-14620.nxml--Gene
Caption: In addition, we also found nine genes (C7orf70, DNHD1, KPRP, MDM4, MUC6, OR**5**)  Summary of specific mutated genes in pancreatic SCC and ASC tissuesC7orf70DNHD1KPRPMDM4MUC6OR51Q1PTPRDTCF4TET2

Paper: PMC5362430
